Gene lists read by software from the paper's tables and supplementary files (Rummagene). Names were converted to human gene symbols, whatever the organism studied; row order is not kept.

Genes (9): CLDN5 CLDN6 CLDN12 CLDN11 CLDN7 CLDN18 CLDN23 CLDN2 CLDN4
Column: fonc-13-1136227.nxml--Claudin_type
Caption: early detection of different cancers and specific prognostic indicators for cancer classification (27) ( **Table 1**)  Claudin (CLDN) protein functions, clinical significance, and the associated signalingclaudin-1claudin-2claudin-4claudin-5claudin-6claudin-7claudin-11claudin-12claudin-18claudin-23

Paper: PMC10027734
